Gene lists read by software from the paper's tables and supplementary files (Rummagene). Names were converted to human gene symbols, whatever the organism studied; row order is not kept.

Genes (871): DOCK11 ARSB PGLYRP2 ACTR3 NOD2 CFH CD226 COPS5 LAIR1 PTK2B LTA4H SH3GL2 COLEC12 PPIE C8G ADORA2B CEP290 FAS PSMD1 H2BC11 CD8A RPS6 ZAP70 IRAG2 C9 CD83 SUMO1 MYC PIK3CG TNFRSF21 NFE2L2 LIMK1 PRKCE ELF2 BTK LAT FSTL3 TYRO3 SERPINB9 ATM GPNMB TICAM2 ICOSLG PAG1 MAFB FOXJ1 IGF2 SKAP1 ZBTB46 RIF1 C1S PTPN6 NLRC4 ICAM1 MARCHF1 SEC24A C1QA ST6GAL1 PA2G4 CPNE3 CDK11B HLA-DMA TRA S100A8 LSM14A FGL2 POLM WNT5A PAK3 N4BP2L2 FRMPD3 KRAS LAMP1 UBQLN1 KIF3A DHX9 IKBKB FABP5 EP300 CAT ALCAM CX3CR1 DMTF1 LTA IHH CDC5L CD300A CDK6 JUN BANK1 A2M ATG5 CTSL CORO1A CD37 ZC3H12D CFB FAF2 PDZD2 AOC1 LY86 TNFSF13 LYZ CLTC PJA2 MSH6 CD3E ALDOC ADAR NR1H4 TAL1 CD244 CCT2 IL21 STX7 LRRC17 MZB1 CCL25 TP53BP1 INPP5D GPR18 PYCARD LAMP3 PKP1 HTRA1 IL1B TFEB UNC13D PRKAR1A SAMHD1 NUP98 IL13RA2 CNN2 NOL6 MVP FBXW7 CD27 TLR10 DLG1 CD79A PPARG ANKRD17 GSTP1 IL2RA BCL3 SOCS3 CD14 AMPD3 PLA2G1B RC3H2 PARP9 COPB1 BCAR1 CD7 IQGAP1 CDC73 MASP1 APOA2 SLIT2 DDX23 RNF19B CDH17 JAG1 PFKL GNA11 MALT1 MARCHF7 TEK C5AR1 LAG3 C3AR1 MMP12 NOTCH2 NUP88 MMP25 TRIL NCAPG2 HLA-A PSMC2 EIF2AK2 FYN RBM15 DNM2 TLR2 MS4A1 CCL8 RASGRP1 MSH2 VNN1 HLA-B GAB2 CCL21 NEDD4 FBXO7 MAPKAPK3 TBX21 OTUD4 ATP11B CREBBP LAX1 REV1 PLAC8 FOXP1 STXBP3 TNIP2 ADM HFE APOB GPER1 SNX4 STX11 CXCL9 SEMA7A KIF23 RBM14 STK10 TBC1D10C CD4 MYO1G CD40LG CLEC10A DCAF1 SARM1 TNFRSF11A IFIT1 RFTN1 CYRIB ARHGAP9 RAB17 RAPGEF1 RAB6A ADCYAP1 RBPJ POLQ PTPRS CARD9 ITGAV C1QB CTSZ SLC44A2 FOXP3 TRIM27 MEIS1 VPREB1 CD274 TNFRSF13C IL31RA ADGRE1 DHRS1 CARTPT FLT3 GRB2 TESPA1 CNR2 GAS6 FCRL5 LPXN LIME1 PLD2 FGR GMFG MGST1 NFATC1 PLCB4 TKFC PRDX6 KITLG VPREB3 ATP8A1 GAPT LCK PGLYRP1 TRPM2 JAK2 DGAT1 PIAS1 MUC1 CIB1 DENND1B BMP5 TGFB3 XRCC4 ITK FCRL4 APBB1IP MAP3K4 SUCNR1 IDO1 TMEM176A CYBB PELI1 TMEM106B IL33 EPHB6 LOXL3 KIF2A RNF125 PIK3AP1 TLR8 LST1 USP9X THY1 CGAS NFKB2 UNG RNASE6 PRAM1 RSAD2 TRAT1 CREG1 CCR6 MMP7 DNAJC13 HLA-DRA BIN2 TEC AP2S1 PIK3R1 NLRP3 TAP1 FOXF1 SWAP70 THOC1 CRTAM SOCS5 IL18R1 NMI CYLD TUBB CTNNB1 ARID5A JAM3 MEF2C TRDMT1 ACE PML TWSG1 CAPZB GCSAM IL23R ARRB2 YES1 TANK S100B ADORA1 ANKHD1 PDCD1LG2 PIAS3 CDK13 WAS CR1 RHOG TRPM4 ACLY AP1S2 LY96 KLHL6 APOD ALAD PPP2R3C DCLRE1C HLA-DOA INAVA ITPKB HSP90B1 GREM1 GAL TNIP3 JCHAIN FERRY3 ERAP1 FFAR3 MAP3K1 APAF1 ELF1 PLCB1 CFP CD3D TREM2 TNFSF13B CXCL11 NEU1 TRIM15 TFF2 ARSA NUGGC UBE2K DDX6 LDB1 CTSS STK11IP DPP4 ZBTB1 PECAM1 APOA1 GAA SEC24B SH2D1A CRISPLD2 VAMP8 IGF1 ADORA2A PARP1 RACGAP1 CD53 EMILIN1 NLRP6 FADS3 CXCL10 TGFB1 KIF18A LRRC7 DTX3L LCP2 SFPQ RUNX1 C3 GH1 PSPC1 HMGB3 DOCK2 RPS27A SASH3 NOD1 KIF15 TICAM1 UBE2I ITGAL HLX TYROBP CAMK4 IMPDH1 ICAM3 NLRX1 BIRC2 CBFB C6 FOSL2 COCH GBP5 THEMIS2 KIF11 CD300LB CHI3L1 NBL1 PRDX5 PDE5A CANX LRRC32 CBLB P2RX1 HSPA6 LGMN USP2 AGPAT2 CD86 USP12 IGF2R RAB10 CD200 CD47 CACNB3 MXRA8 ACTR2 GCNT3 PRKCQ BCL11B PTPN11 PYGL MMP2 DEGS1 ADAM8 BMI1 AP1M2 C1R CD74 BIRC3 ORAI1 SFRP1 TRIM6 CRHR1 PDCD1 CD68 CCL2 DOCK10 SH2B2 CXCL12 ITGAM P2RX7 CARD11 MATR3 CR2 PTPRB SIGLEC14 SAMSN1 NFASC NAA25 S100A14 NAPRT LNPEP CMTM3 CCL3 IRF7 TNFRSF1B TCTA RPL30 PACS1 SELENOK OTULIN AIRE PARP14 MUC2 DCTN5 RPS6KA5 JAK3 NFKB1 TFRC PLA2G2A NRAS DDX60 IL1R1 HEBP2 AP3D1 KIF2C SH2D1B ADAM17 LTF IL12RB1 GALNT2 PROS1 HLA-DQB1 IFIH1 SLAMF1 GPR68 PVR MFNG MMP28 OSTF1 RORC SEMA4A NIT2 IFNGR1 ARMC8 PPP3CA DCST1 TIPE2 PAK1 NCF1 CTLA4 COMMD9 DSG1 DTX1 IL18 IL6R TLR1 CAV1 CD40 KIF5A GP2 PSMA5 TRIM38 SLAMF7 EIF2B3 ZBP1 SFTPD CTSC SNAP25 HMOX2 PSMB8 ADAM10 RBP4 ANO6 VAV1 AP3B1 FOS IL18RAP CD1A PGM2 HLA-DOB IL16 LRRC70 NBN RABGEF1 TNF SAR1B IFI30 RARRES2 CD247 IL12A CD6 RUNX3 YTHDF2 RAB34 CD96 AICDA CRK IL7 CANT1 TIGIT POLR3G CTSF MAP3K7 MARCO IRAK2 TLR5 C4BPA ERP44 SYNGR1 DNASE1L3 EXO1 FBN1 PTPRC PLA2G3 CCT8 RORA NCKAP1L BCR HMGB1 ADA2 CBL PIK3R6 PLCG1 DDT PLCG2 GFER SUPT5H TXK PTPN1 ADGRF5 MAPK1 CEBPG PRKDC IRAK3 EIF2AK4 ERAP2 GLMN PMS2 CD80 BPTF SCARB1 C7 KLRK1 RC3H1 MEIS2 ATAD5 BPI CLU ATP6V1D CD84 ARPC2 PIK3C3 FYB1 CDC42 SEC24D VIP PLEKHA1 GATA3 TRB TOM1 GSDMD ABI1 ARF6 ARHGAP45 EBI3 CCN3 DEFB103A PTAFR CD28 MMP9 STAP1 SLAMF6 MUC15 HLA-DMB CCL20 SYK IL27RA SELL FCER2 PSMD12 ADAM15 CCL5 PAXIP1 TTR RNF168 HVCN1 STAT5B ACTB MED1 RIPK2 GGH CCDC194 HERC5 TASL TLR7 CCL22 C4A TMEM176B RAB33A TGFBR2 HSPA8 CD79B KLRF2 ANGPT1 THEMIS GATA2 RAB9B NECTIN2 IL10 FER DNASE1 KIF22 IFNAR2 CLEC5A MAPK10 STAT1 ITCH BCL6 CASP3 DNAJA3 VCP LPCAT1 CLEC4E LY9 LEF1 LCN2 CAND1 CAPZA1 ABCE1 CD33 KCNAB2 PRKCH PTPN2 HLA-DQA2 ATP7A NSD2 TRIM44 ROCK1 HCK HAVCR2 GABPA XRCC5 PTPN22 PLA2G2D KLRD1 GNS ALOX15 CLEC7A F2RL1 CDC50A VAV2 C5 SIGLEC11 PSMD14 GYG1 ZBTB16 ARPC3 HK3 CTR9 USP46 PLAU GPR171 KMT2E TLR4 COTL1 NOTCH1 STAT6 RAP1A CD81 STK11 NCR1 IFNLR1 TNFAIP3 SLA2 PIK3R2 ITGB2 DDX3X RIPOR2 LGALS1 PDE4B SHLD2 CD63 RAP1B TNFRSF17 BCL2 CEACAM1 CCR7 CNR1 MLH1 ZP2 CLEC12A DHX30 NFKBIL1 UBR3 CXCL13 GZMB NFATC2 IFT54 CD3G B4GALT1 LGALS3 DNAJC3 CD1B PAFAH1B2 MSH3 NFATC3 FCRL3 ELMO1 LGALS9 RAC2 AGL TNFRSF13B RAB3B PRKACB MILR1 LCP1 SERPING1 MUC12 IL6 LEO1 CMTM6 ITGAX MUC5AC LAT2 LMO2 SAE1 PTPRJ IRAK4 BATF RAB3C LIG4 NLRC5 GAS2L1 STXBP1 BCL6B RIGI FCAMR AGER CD46 CENPE MPO BRAF MOSPD2 MYO1C KIF3C IKZF1 GPRC5B JAK1 IL6ST SIT1 CNOT7 MAPKAPK2 POLR3B ADIPOQ SIRT1 HMGB2 S100A9 ADCY7 TAB3 NPY RAP2C WASF2 HSPD1 RAB24 UBASH3B TMEM131L DSN1 FCER1A GPR183 GLI3 HLA-DRB1 HSP90AB1
Column: peerj-11-14647-s002.docx-0-Gene_symbol
Caption: including 890 up-regulated DEGs and 104 down-regulated DEGs, which participated in multiple immune-related functions (**Table S2**)  Differential expressed genes in multiple immune-related functions by GO enrichment analysis  Click here for additional data file

Paper: PMC9835693
